Paper: PMC3076246
Source: Rummagene, which extracts columns of genes from supplementary tables. Genes are given as human symbols even where the study used another organism, and not in the table's order.

Column: 1479-5876-9-33.nxml--Chemokine_receptors_expressed_by_CTL007
Caption: CTL007 express the chemokine receptors CCR1, CCR2, CCR3, CCR5, CCR7, CCR9, CXCR1, CXCR2, CXCR3, CXCR**4**  Chemokine receptors expressed by CTL007, and chemokines produced by WC007 CRC cellsKnown to bindto receptorCCL3CCL5CCL7CCL13CCL15CCL2CCL8CCL11CCL24CCL4CCL19CCL21CCL25CXCL6CXCL8CXCL1CXCL5CXCL7CXCL9CXCL10CXCL11CXCL13CXCL12
Genes (11): CCR1, CCR2, CCR3, CCR5, CCR7, CCR9, CXCR1, CXCR2, CXCR3, CXCR4, CXCR5

Column: 1479-5876-9-33.nxml--Unnamed_2
Genes (23): CCL11, CCL13, CCL15, CCL19, CCL2, CCL21, CCL24, CCL25, CCL3, CCL4, CCL5, CCL7, CCL8, CXCL1, CXCL10, CXCL11, CXCL12, CXCL13, CXCL5, CXCL6, CXCL8, CXCL9, PPBP
